Source: Rummagene, which extracts columns of genes from supplementary tables. Genes are given as human symbols even where the study used another organism, and not in the table's order.

Genes (5): GREB1, ESR1, HSD17B12, SRD5A1, GPER1
Column: 41598_2021_Article_89252.nxml--Gene_ID
Caption: processes. The full list of networks generated within IPA are outlined in Supplementary Table S**3**  Genes involved in reproductive development identified as differentially expressed in visceral adipose tissue between calves fed high or moderate energy diets during the early life period up to 21 weeks of ageESR1GPER1HSD17B12GREB1SRD5A1

Paper: PMC8102595
